Paper: PMC8607722 (part 11 of 20)
Source: Rummagene, which extracts columns of genes from supplementary tables. Genes are given as human symbols even where the study used another organism, and not in the table's order.

Column: 40246_2021_368_MOESM3_ESM.xlsx-DE-MTG-Unnamed_10
Caption: We have used single-cell RNAseq data from **3**  Additional file 3. Supplementary Tables - 4, 10, 13, 14, 17, 18, 19
Genes (2163): AACS, AAK1, AASS, ABAT, ABCA10, ABCA2, ABCA5, ABCA8, ABCA9, ABCB6, ABCC5, ABCC8, ABCD2, ABCG1, ABI2, ABITRAM, ABLIM1, ABR, ABRACL, ACADVL, ACAP2, ACD, ACSL1, ACSL6, ACTB, ACTL6B, ACTN1, ACTR3B, ACVR2A, ADA, ADAM11, ADAM22, ADAM23, ADAMTS1, ADAMTS14, ADAMTS19, ADAMTS4, ADARB1, ADCY1, ADCY2, ADCY6, ADCYAP1R1, ADGRA1, ADGRB1, ADGRB2, ADGRB3, ADGRL2, ADGRL3, ADIPOR2, AFAP1, AFF3, AFMID, AGBL4, AGL, AGPAT4, AHI1, AIF1L, AJAP1, AKAP11, AKAP13, AKAP5, AKAP8L, AKT3, ALCAM, ALDH1L2, ALDH5A1, ALDOA, ALDOC, ALS2, AMER2, AMIGO1, AMOTL2, AMPH, ANAPC5, ANK3, ANKDD1A, ANKMY2, ANKRD11, ANKRD18B, ANKRD24, ANKRD26, ANKRD29, ANKRD30B, ANKRD33B, ANKRD36, ANKRD36B, ANKRD36C, ANKRD42, ANKRD44, ANKS1A, ANLN, ANO3, ANO5, AOPEP, AP1G2, AP3B2, AP3M2, AP3S1, AP5M1, APEX1, APLP1, APLP2, APOD, APOLD1, ARAP1, ARF3, ARHGAP1, ARHGAP18, ARHGAP20, ARHGAP23, ARHGAP26, ARHGAP29, ARHGAP32, ARHGAP44, ARHGEF10, ARHGEF12, ARHGEF17, ARHGEF3, ARID4A, ARK2C, ARL4C, ARL6IP1, ARL8A, ARLN, ARMC2, ARMC9, ARMCX4, ARMH4, ARNT2, ARPP19, ARPP21, ARRDC2, ASAP1, ASNS, ASPA, ASPH, ASTN1, ASXL3, ATAD1, ATAD2, ATCAY, ATF2, ATF6B, ATF7IP2, ATG4C, ATL2, ATP10B, ATP1A3, ATP1B1, ATP1B2, ATP1B3, ATP2A2, ATP2B1, ATP2B2, ATP2B3, ATP2B4, ATP5IF1, ATP5MC3, ATP5MJ, ATP5MK, ATP6V0C, ATP6V1A, ATP6V1B2, ATP6V1C1, ATP6V1G1, ATP6V1G2, ATP6V1H, ATP8A1, ATP8A2, ATR, ATRNL1, ATRX, AZIN1, B2M, B3GALNT1, B3GALT2, B4GALNT1, B4GALT6, B4GAT1, BAALC, BAIAP2, BAIAP3, BASP1, BAZ2B, BBS7, BCAN, BCAP29, BCAS1, BCL11A, BCLAF3, BDH1, BDP1, BEND5, BEST1, BEX1, BEX2, BEX3, BEX5, BICD1, BICDL1, BIN1, BIVM, BLCAP, BLTP3B, BMAL1, BMAL2, BMERB1, BMPER, BMPR2, BMS1, BOK, BRAF, BRINP1, BRINP2, BRINP3, BRK1, BRWD1, BSN, BTBD10, BTBD8, BTBD9, BTRC, C10orf90, C11orf87, C1orf115, C1orf198, C1orf21, C1orf216, C21orf91, C2CD5, C2orf80, C8orf34, CA10, CA11, CA14, CA2, CABP1, CACNA1A, CACNA1B, CACNA1C, CACNA1D, CACNA1E, CACNA1G, CACNA1I, CACNA2D3, CACNB2, CACNB3, CACNB4, CACNG3, CACNG8, CADPS, CADPS2, CALM1, CALY, CAMK1, CAMK1D, CAMK1G, CAMK2A, CAMK2B, CAMK2D, CAMK2G, CAMK4, CAMKK1, CAMKK2, CAMKV, CAMSAP2, CAMTA1, CAP2, CAPN3, CAPRIN2, CAPS2, CARMIL1, CARNS1, CATSPER2, CBLN2, CBLN4, CBR1, CCDC136, CCDC14, CCDC144A, CCDC148, CCDC171, CCDC181, CCDC25, CCDC28A, CCDC30, CCDC34, CCDC39, CCDC57, CCDC6, CCDC66, CCDC85A, CCDC88A, CCDC93, CCK, CCNC, CCND2, CCNT2, CCP110, CCPG1, CCSER1, CD200, CD22, CD55, CD59, CD82, CD9, CDC14B, CDC40, CDC42, CDC42EP1, CDC7, CDH10, CDH12, CDH13, CDH18, CDH19, CDH7, CDH8, CDH9, CDK14, CDK18, CDK5R1, CDKL5, CDKN1C, CDO1, CDS1, CDYL2, CECR2, CELF1, CELF2, CELF4, CELF5, CENATAC, CENPC, CEP112, CEP126, CEP15, CEP43, CEP57, CERCAM, CERS2, CERS6, CFAP221, CFAP298, CFAP36, CFAP46, CFAP69, CFL2, CHADL, CHCHD7, CHD3, CHD5, CHD7, CHD9, CHGA, CHGB, CHL1, CHML, CHN1, CHN2, CHPT1, CHRD, CHRM3, CHST15, CIBAR1, CIP2A, CIRBP, CISD1, CIT, CKMT1A, CKMT1B, CLCA4, CLDN11, CLDN12, CLDND1, CLIC4, CLIP1, CLIP3, CLK1, CLK4, CLMN, CLSTN1, CLU, CLVS2, CMTM5, CMYA5, CNDP1, CNDP2, CNKSR2, CNNM1, CNP, CNR1, CNRIP1, CNST, CNTN1, CNTN2, CNTN3, CNTN4, CNTN5, CNTNAP1, CNTNAP2, CNTNAP4, CNTNAP5, COA6, COBLL1, COG6, COL11A1, COL12A1, COL16A1, COL19A1, COL21A1, COL24A1, COL4A5, COL5A2, COL6A1, COL9A2, COL9A3, COLGALT2, COPG2, CORO6, COX6C, COX7A1, COX7C, COXFA4, CPB2, CPE, CPEB4, CPLANE1, CPLX2, CPM, CPNE2, CPNE4, CPNE6, CPNE8, CPNE9, CPQ, CRACDL, CREB5, CREG2, CRELD1, CRIP2, CRLS1, CRY2, CRYAB, CRYM, CSGALNACT1, CSMD1, CSMD2, CSMD3, CSPP1, CSRNP3, CSRP1, CSTF3, CTDSPL, CTNNA2, CTNNA3, CTNNAL1, CTSA, CTSB, CUEDC1, CUX2, CWC27, CX3CL1, CYB561, CYB5R2, CYCS, CYFIP1, CYFIP2, CYP27A1, CYP2C8, CYP2J2, CYP4X1, CYRIA, CYTH3, DAAM1, DAAM2, DAPK1, DAPK2, DBNDD2, DCAF6, DCC, DCLK1, DCLK2, DCX, DDR1, DDX10, DDX17, DDX24, DDX25, DDX3Y, DDX42, DDX51, DELE1, DENND1B, DGKA, DGKB, DGKE, DGKG, DGKH, DGKI, DGKZ, DIAPH1, DIAPH2, DICER1, DIP2B, DIRAS2, DKK3, DLGAP1, DLGAP2, DMD, DMTN, DMXL2, DNAAF11, DNAH14, DNAH6, DNAH7, DNAJB2, DNAJC10, DNER, DNM1, DNM1L, DNM3, DNTTIP2, DOC2A, DOCK1, DOCK10, DOCK5, DOCK7, DOK6, DOP1A, DOP1B, DPP10, DPP6, DPY19L2, DPYSL2, DRC11, DRP2, DSCAM, DST, DTNA, DUSP6, DYNC1I1, DYNC2I1, DYNC2LI1, DYNLT3, DZIP1, DZIP3, E2F3, EDIL3, EEIG1, EEIG2, EFCAB7, EFHD1, EFHD2, EFNA1, EFNA5, EFNB2, EFNB3, EFR3A, EFR3B, EFS, EHBP1, EIF1B, EIF2AK4, EIF4A2, EIF4G3, ELAPOR1, ELAVL2, ELAVL4, ELMOD1, ELOVL1, ELOVL4, ELOVL5, EML6, ENC1, ENDOD1, ENO2, ENOSF1, ENPP2, ENTPD3, EPB41, EPB41L2, EPB41L4B, EPB41L5, EPDR1, EPHA3, EPHA4, EPHA5, EPHA7, EPHB6, EPHX4, EPN2, ERBB3, ERBIN, ERC1, ERC2, ERICH3, ERMN, ERO1A, ESCO1, ETS2, ETV1, ETV5, EVI2A, EVL, EXOC4, EXOC6, EXTL1, FA2H, FAM107B, FAM114A1, FAM124A, FAM135B, FAM13A, FAM169A, FAM171B, FAM219B, FAM241B, FAM3C, FAM81A, FAR2, FARP1, FASTKD1, FASTKD2, FAT3, FAXC, FAXDC2, FBXL16, FBXL17, FBXL2, FBXO16, FBXO34, FBXO41, FBXO44, FBXW7, FDX2, FER, FEZ1, FGF1, FGF12, FGF14, FGF9, FGFR1, FGFR2, FHL1, FHOD3, FKBP1B, FLOT1, FLRT2, FLRT3, FMN2, FMNL2, FNBP1, FNBP1L, FNDC4, FNDC5, FOCAD, FOLH1, FOXG1, FOXN2, FOXP1, FOXP2, FRAS1, FREM1, FRMD4A, FRMD4B, FRMPD4, FRRS1L, FRY, FRYL, FSCN1, FSIP1, FSTL5, FTH1, FTL, FUT8, FXYD6, FXYD7, FYRD1, FZD3, G3BP2, GAB1, GABARAPL1, GABBR1, GABBR2, GABRA1, GABRA2, GABRA3, GABRA4, GABRA5, GABRB1, GABRB2, GABRB3, GABRD, GABRG1, GABRG2, GABRG3, GAD1, GAD2, GAL3ST1, GALNT11, GALNT17, GALNT18, GALNT6, GALT, GAP43, GATM, GCC2, GDA, GDAP1, GFOD1, GGA2, GGCT, GGNBP2, GHITM, GIT2, GJB1, GJC2, GLCCI1, GLDN, GLIPR1, GLMN, GLRB, GLS, GLS2, GLTP, GLUL, GMFB, GNAI1, GNAL, GNAS, GNB5, GNG2, GNG3, GNL1, GNPTAB, GOLGA4, GOLGA6L9, GOLGA7B, GOLGA8A, GOLGA8B, GOLGB1, GOLM1, GON4L, GPATCH2, GPATCH8, GPC1, GPHN, GPLD1, GPM6A, GPM6B, GPR155, GPR158, GPR162, GPR180, GPR22, GPR37, GPR62, GPRASP1, GPRC5B, GRAMD1B, GRAMD1C, GRAMD2B, GREM1, GRHL1, GRIA1, GRIA2, GRIA3, GRIA4, GRIK1, GRIK2, GRIK3, GRIN2A, GRIN2B, GRIN3A, GRIP1, GRIP2, GRIPAP1, GRK3, GRM1, GRM3, GRM5, GRM7, GSAP, GSDMB, GSDME, GSE1, GSK3B, GSN, GSTM3, GUCY1A1, GUCY1A2, GUCY1B1, GULP1, H2AZ1, HACE1, HAPLN2, HARS1, HCN1, HDAC11, HDAC3, HDX, HECTD2, HECW1, HEPACAM, HEPH, HERC1, HERC6, HEXB, HHATL, HHIP, HIGD1A, HIP1, HIP1R, HIPK2, HIVEP1, HIVEP2, HK1, HLF, HLTF, HMGCR, HNRNPA2B1, HOMER1, HOOK1, HOOK2, HOPX, HPCAL4, HPN, HPRT1, HRH2, HS6ST3, HSD11B1, HSPA12A, HSPA13, HSPA14, HSPA2, HSPA4L, HSPH1, HTR1F, HTR2A, HTRA1, HYCC1, HYCC2, ICA1, ICA1L, ICE1, ID2, IDS, IFT38, IFT43, IFT54, IFT57, IFT80, IGF1, IGL, IGSF9B, IL1RAP, IL1RAPL2, IL7, INA, INF2, INPP4A, INPP4B, INPP5A, INPP5F, IPCEF1, IPO13, IPO5, IQCK, IQGAP1, IQSEC3, IRAG2, ISCA1, ISCU, ITFG1, ITGA2, ITM2A, ITM2C, ITPKB, ITPR1, ITSN1, JAG2, JAKMIP1, JAKMIP2, JAM3, JMJD1C, JMY, JUP, KALRN, KANK1, KAT2B, KCNA1, KCNA2, KCNA3, KCNAB2, KCNB1, KCNC1, KCNC2, KCND2, KCND3, KCNH1, KCNH3, KCNH5, KCNH7, KCNH8, KCNIP2, KCNIP4, KCNJ10, KCNJ2, KCNJ3, KCNJ6, KCNMA1, KCNMB2, KCNN2, KCNQ2, KCNQ3, KCNQ5, KCNT1, KCNT2, KCNV1, KCTD1, KCTD16, KDM3A, KDM5B, KHDRBS2, KHDRBS3, KIAA0319, KIAA0513, KIAA0753, KIAA0930, KIAA1217, KIAA1549, KIAA1549L, KIAA1755, KIF13B, KIF1A, KIF21A, KIF21B, KIF3A, KIF3B, KIF3C, KIF5C, KIFAP3, KIFC2, KITLG, KLC1, KLF12, KLF6, KLHDC3, KLHL32, KLK6, KMT2A, KNDC1, KNOP1, KRAS, KRT222, KSR2, L1CAM, LAMB1, LAMP1, LAMP2, LAMP5, LANCL1, LARGE1, LARP1B, LARP6, LARS1, LAS1L, LASP1NB, LAYN, LCA5, LDB2, LDB3, LDHA, LDLRAD4, LDLRAP1, LGALS3BP, LGI1, LGI3, LGI4, LGR5, LHPP, LIFR, LIN7A, LINGO2, LINS1, LIPA, LITAF, LLGL2, LMBRD2, LMO3, LMO4, LMO7, LMTK1, LMTK2, LOC728392, LONRF1, LONRF2, LPAR1, LPCAT4, LRATD1, LRCH1, LRFN5, LRP12, LRP1B, LRP2, LRP4, LRP8, LRRC1, LRRC28, LRRC37B, LRRC40, LRRC49, LRRC4C, LRRC63, LRRC7, LRRFIP1, LRRIQ1, LRRK2, LRRN1, LRRN3, LRRTM2, LRRTM4, LSAMP, LSM11, LSS, LUC7L, LUZP1, LUZP2, LY6E, LY6H, LYSMD2, LYST, LZTFL1, LZTS2, LZTS3, MAG, MAGED1, MAGI1, MAGI3, MAL, MAL2, MALT1, MAN1A1, MAN1A2, MAN2A1, MAN2A2, MAP1B, MAP2, MAP2K1, MAP3K13, MAP3K4, MAP3K5, MAP3K9, MAP4K3, MAP4K4, MAP4K5, MAP6, MAP6D1, MAP7, MAP7D2, MAP9, MAPK1, MAPK10, MAPK9, MARCKS, MARCKSL1, MARK1, MAST1, MAST4, MATCAP1, MATN2, MBP, MBTPS1, MCAM, MCF2, MCTP1, MDGA2, MDH1, ME1, ME3, MED12L, MED23, MED6, MEF2C, MEGF10, MEIS1, MEIS3, MEST, MFAP3L, MFN1, MGAT4C, MGAT5B, MGLL, MIA3, MICAL1, MICAL2, MICOS10, MICU1, MICU2, MICU3, MID1IP1, MIPOL1, MIS18BP1, MKKS, MKNK1, MLIP, MLLT10, MLLT11, MLXIPL, MMD, MMP16, MMP17, MNAT1, MNS1, MOAP1, MOB1B, MOBP, MOG, MOK, MORF4L2, MOSPD2, MPHOSPH8, MPHOSPH9, MPPED1, MPPED2, MRPS21, MRS2, MRTFB, MSH2, MSRA, MTCL1, MTCL3, MTMR10, MTMR12, MTR, MTUS1, MTUS2, MYCBP2, MYEF2, MYH10, MYL12B, MYLK, MYO10, MYO15B, MYO16, MYO1B, MYO1E, MYO5C, MYRF, MYRIP, MYT1L, MZT1, N4BP2, N4BP2L1, NAB1, NAGPA, NALF1, NAP1L1, NAP1L2, NAP1L3, NAP1L5, NAPB, NARS1, NAV2, NBAS, NBEA, NCALD, NCAM1, NCAN, NCEH1, NCKAP1, NCKAP5, NCR3LG1, NDE1, NDFIP1, NDFIP2, NDRG1, NDRG2, NDRG4, NDST3, NDUFA5, NDUFAF7, NDUFS7, NEBL, NECAB2, NEDD4L, NEDD8, NEFL, NEFM, NEGR1, NEIL1, NEK10, NEK3, NELL1, NELL2, NENF, NETO1, NETO2, NEUROD6, NEXMIF, NFASC, NFAT5, NFIB, NGEF, NGRN, NICOL1, NIN, NINJ2, NIPAL2, NIPSNAP3B, NISCH, NKX2-2, NLGN4X, NME4, NME5, NMNAT2, NMT2, NMUR2, NNAT, NNT, NOL4, NOP58, NOS1AP, NOTCH1, NOXA1, NPAS2, NPAT, NPC1, NPC2, NPDC1, NPEPPS, NPIPA1, NPM2, NPR2, NPTN, NPTX1, NPTX2, NPTXR, NPY1R, NR2F1, NRCAM, NREP, NRG3, NRIP1, NRIP3, NRSN1, NRXN1, NRXN3, NSA2, NSD3, NSF, NSG1, NSG2, NSMAF, NT5DC1, NT5DC3, NTN4, NTNG1, NTRK2, NTRK3, NUCB2, NUMB, NWD2, NXPE3, NXPH1, NYAP2, OBSL1, OCIAD2, ODF2L, OGA, OGDHL, OGFRL1, OGT, OLA1, OLFM1, OLFM3, OLIG1, OLIG2, OPALIN, OPCML, OPHN1, OPRM1, ORC4, ORMDL1, OSBPL3, OSBPL6, OSBPL8, OTOGL, OTUD3, OVGP1, OXCT1, OXNAD1, OXR1, P2RX7, P4HTM, PACC1, PACSIN1, PADI2, PAK1, PAK3, PAK5, PAM, PAPSS2, PAQR3, PAQR4, PAQR6, PAQR8, PARM1, PARP2, PARP8, PBX1, PCDH11X, PCDH19, PCDH20, PCDH7, PCDH8, PCDH9, PCLO, PCNT, PCNX2, PCP4, PCSK2, PCSK6, PDCD5, PDE10A, PDE1A, PDE1B, PDE1C, PDE2A, PDE3B, PDE4B, PDE4D, PDE6B, PDE7B, PDE8A, PDE8B, PDIA2, PDK3, PDK4, PDP1, PDS5B, PDXK, PDXP, PDZD2, PEG3, PEX5L, PFDN5, PFKM, PFKP, PFN2, PGAP1, PGM2L1, PHACTR1, PHF20L1, PHGDH, PHKG2, PHLDB1, PHLDB2, PHLPP1, PHLPP2, PHTF1, PHYHIP, PI16, PI4KA, PIANP, PIAS1, PIAS2, PIBF1, PICALM, PIEZO2, PIGH, PIGZ, PIK3C2B, PIK3R1, PIK3R3, PIP4K2A, PIP4K2C, PIP5K1B, PISD, PITPNC1, PJA2, PKD1, PKIA, PKM, PLAAT3, PLAGL1, PLCB1, PLCB4, PLCL1, PLD1, PLD3, PLEC, PLEKHA5, PLEKHA6, PLEKHB1, PLEKHB2, PLEKHG3, PLEKHH1, PLK2, PLLP, PLOD2, PLP1, PLPP2, PLPPR1, PLPPR4, PLPPR5, PLXDC1, PLXNA1, PLXNA2, PLXNA4, PLXNB1, PLXNB3, PLXNC1, PMP2, PMP22, PNISR, PNMA2, PNMA3, PNMA8A, POLR1C, POLR2F, POLR3F, PON2, POP1, POU6F2, PPARGC1A, PPARGC1B, PPFIA4, PPFIBP2, PPIG, PPIP5K1, PPIP5K2, PPM1A, PPM1E, PPM1K, PPM1L, PPME1, PPP1R12A, PPP1R13B, PPP1R14A, PPP1R2, PPP2R2C, PPP3CA, PPP3CB, PPP4R4, PRCP, PREPL, PREX1, PRICKLE1, PRICKLE2, PRKAA2, PRKAG2, PRKAR2B, PRKCB, PRKCE, PRKCG, PROX1, PRR18, PRR5L, PRRG1, PRRG3, PRRT2, PRUNE2, PRXL2A, PSAT1, PSEN1, PSIP1, PTBP3, PTCHD1, PTCHD4, PTER, PTGDS, PTK2, PTK2B, PTMA, PTN, PTPN18, PTPN2, PTPN3, PTPN4, PTPN5, PTPRB, PTPRG, PTPRM, PTPRN, PTPRN2, PTPRO, PTPRR, PTPRT, PUM3, PURG, PUS7, PUS7L, PXDN, PXK, PXYLP1, QDPR, QKI, R3HDM1, R3HDM2, RAB15, RAB18, RAB24, RAB26, RAB27B, RAB3C, RAB3GAP2, RAB6B, RAB9B, RABGAP1, RABGAP1L, RALGPS2, RALYL, RAN, RANBP17, RANBP2, RAP1GAP, RAP1GAP2, RAP2A, RAPGEF3, RAPGEF4, RAPGEFL1, RAPH1, RARS1, RASA2, RASAL2, RASGEF1A, RASGRP1, RASGRP3, RASSF2, RAVER2, RBBP6, RBFOX1, RBFOX2, RBFOX3, RBM24, RBM25, RBMS1, RBPJ, RDX, REEP1, REEP2, REEP3, REEP5, REPS1, REV3L, REX1BD, RFK, RFTN1, RFTN2, RFX3, RGCC, RGMB, RGS12, RGS17, RGS2, RGS4, RGS6, RGS7, RGS7BP, RHBDD2, RHBDL1, RHOBTB2, RHOG, RHOT1, RHOU, RIC3, RIMBP2, RIMKLB, RIMS1, RIMS2, RIMS3, RIPOR1, RIPOR2, RLF, RNASE1, RNASET2, RNF11, RNF112, RNF13, RNF130, RNF145, RNF150, RNF175, RNF180, RNF19A, RNF207, RNF220, RNF24, RNFT1, RNH1, RNPC3, ROBO2, ROCK2, RORB, RPGRIP1L, RPH3A, RPL15, RPL23, RPL26, RPL3, RPL31, RPL32, RPL34, RPL37A, RPL7, RPL9, RPRD2, RPS14, RPS18, RPS19, RPS27A, RPS6KA3, RPS6KA6, RPS6KL1, RRBP1, RRP15, RSF1, RTF1, RTKN, RTN1, RUNDC3A, RUNDC3B, RUNX1T1, RUSC1, RWDD2A, RXFP1, RYR2, RYR3, S100B, S1PR5, SANBR, SASH1, SAT1, SAT2, SATB1, SATB2, SBF2, SCAI, SCAMP5, SCARB2, SCD, SCD5, SCG2, SCG3, SCG5, SCN1A, SCN2A, SCN2B, SCN3A, SCN3B, SCN8A, SCN9A, SCOC, SCPEP1, SCRN1, SDCBP, SEC24D, SEL1L3, SELENOP, SEMA3B, SEMA3C, SEMA4B, SEMA4D, SEMA4F, SEMA5B, SEMA6A, SERGEF, SERINC5, SERPINE2, SERPINI1, SESN3, SETBP1, SEZ6, SEZ6L, SGIP1, SGK1, SGSM1, SGSM2, SGTB, SH2D5, SH3BGRL2, SH3D19, SH3GL2, SH3GL3, SH3GLB2, SH3TC2, SHANK2, SHC3, SHC4, SHFL, SHISA9, SHPRH, SHROOM1, SHROOM4, SHTN1, SIDT1, SIK3, SIPA1L1, SIPA1L2, SIRT2, SKIC3, SLAIN1, SLC12A2, SLC12A5, SLC12A8, SLC16A14, SLC16A7, SLC17A6, SLC17A7, SLC18B1, SLC1A1, SLC1A2, SLC1A3, SLC22A17, SLC24A2, SLC24A4, SLC25A12, SLC25A13, SLC25A14, SLC25A3, SLC25A36, SLC26A4, SLC29A1, SLC2A13, SLC2A3, SLC30A3, SLC30A9, SLC31A2, SLC35A1, SLC35D2, SLC35F1, SLC35F3, SLC35G2, SLC37A3, SLC38A1, SLC38A11, SLC38A2, SLC38A6, SLC39A10, SLC41A2, SLC41A3, SLC44A1, SLC44A5, SLC45A3, SLC48A1, SLC4A10, SLC4A2, SLC4A3, SLC4A7, SLC5A11, SLC5A3, SLC60A1, SLC6A17, SLC6A7, SLC6A9, SLC75A1, SLC7A6, SLC8A1, SLC9A6, SLC9A7, SLCO1A2, SLCO3A1, SLF1, SLF2, SLIT1, SLIT2, SLITRK4, SMAD3, SMAP1, SMARCA1, SMARCA2, SMARCD3, SMC4, SMIM17, SMIM43, SMN1, SMS, SNAP25, SNAP91, SNCA, SNCB, SNPH, SNTB2, SNTG1, SNX10, SNX14, SNX22, SOHLH1, SORBS1, SORBS2, SORCS1, SORCS3, SORL1, SORT1, SOS1, SOX10, SOX2, SOX5, SOX8, SPAG1, SPAG9, SPARC, SPARCL1, SPATA13, SPATA20, SPATA6, SPATA6L, SPATS2, SPEF2, SPEG, SPG7, SPHKAP, SPIDR, SPIN3, SPINT2, SPOCK2, SPOCK3, SPP1, SPTAN1, SPTBN2, SPTBN4, SREBF1, SRGAP3, SRPK1, SRRM3, SRRM4, SSBP4, SSTR2, SSX2IP, ST18, ST6GAL2, ST6GALNAC5, ST7, ST8SIA1, ST8SIA3, STAMBPL1, STARD4, STAT4, STAU2, STEAP2, STK36, STK38L, STMN2, STMN3, STRAP, STRBP, STRN, STX16, STX1A, STXBP1, STXBP3, STXBP5, STXBP5L, SUB1, SUGP2, SULT4A1, SUMO1, SUN1, SUN2, SUPT16H, SUPV3L1, SUSD4, SV2A, SV2B, SVIP, SVOP, SYBU, SYCE1, SYN1, SYN2, SYN3, SYNE1, SYNGR1, SYNGR2, SYNGR3, SYNJ1, SYNJ2, SYNPO2, SYNPR, SYP, SYPL1, SYT1, SYT13, SYT14, SYT16, SYT17, SYT4, SYT5, SYT7, SYTL2, TACC2, TAF1D, TAFA1, TAFA2, TAGLN3, TANC1, TANC2, TAOK3, TARBP1, TASP1, TBC1D1, TBC1D12, TBC1D2, TBC1D24, TBC1D30, TBC1D4, TBC1D9, TCEA2, TCEAL1, TCEAL2, TCERG1, TCF12, TCP11L2, TDRP, TECR, TENM1, TENM2, TENM3, TENM4, TESK2, TESPA1, TF, TFEB, TFRC, THBS2, THOC7, THRB, THSD7A, THUMPD2, THY1, THYN1, TIMP2, TIMP3, TIPRL, TJAP1, TJP2, TLE2, TLK1, TLN2, TM6SF1, TMBIM1, TMC6, TMC7, TMCC3, TMEM106C, TMEM123, TMEM125, TMEM130, TMEM132B, TMEM144, TMEM14A, TMEM151A, TMEM151B, TMEM165, TMEM170B, TMEM178A, TMEM178B, TMEM205, TMEM232, TMEM235, TMEM25, TMEM35A, TMEM59L, TMEM63A, TMEM67, TMEM98, TMOD2, TMSB10, TMSB4X, TMTC1, TMTC2, TMTC4, TMX3, TMX4, TNFRSF25, TNNT2, TNRC6A, TNS1, TOMM5, TOP6BL, TOR1AIP2, TOX, TP53BP1, TP53TG5, TPM1, TPM3, TPPP3, TPRN, TPST1, TRAF5, TRAK2, TRANK1, TRAPPC11, TRAPPC6B, TRERF1, TRHDE, TRIB2, TRIM2, TRIM33, TRIM36, TRIM37, TRIM59, TRIM9, TRIO, TRMT11, TRMT9B, TRPM2, TRPM3, TSC22D1, TSC22D4, TSHZ2, TSHZ3, TSPAN13, TSPAN15, TSPAN3, TSPAN7, TSPOAP1, TSPYL2, TTC14, TTC21B, TTC3, TTC39B, TTC39C, TTC9B, TTLL7, TTN, TTYH1, TTYH2, TUBA1A, TUBA1B, TUBA4A, TUBB2A, TUBB4A, TUBB4B, TUSC3, TXNIP, UACA, UBE2B, UBE2N, UBE2QL1, UBE2V2, UBE2W, UBE3A, UBP1, UCHL1, UGCG, UGP2, UGT8, ULK3, UNC13A, UNC13B, UNC13C, UNC45A, UNC5A, UNC5B, UNC5D, UNC79, UNC80, UPP1, UQCRB, UQCRH, URGCP, USP11, USP25, USP28, USP33, USP46, USP53, USP54, USP9Y, UTP6, UTRN, VCF1, VCL, VDAC3, VEZF1, VEZT, VGF, VIPR1, VPS13A, VPS29, VPS41, VPS45, VPS50, VPS9D1, VRK1, VRK2, VSNL1, VSTM2A, VWA1, VWA3A, VWA5B2, VWC2L, WASF1, WASF2, WASL, WDR12, WDR17, WDR19, WDR47, WHRN, WNK2, WNT10B, WSB1, WSCD2, XKR4, XKR6, XPO6, YPEL5, YTHDC2, YWHAH, YWHAZ, ZBBX, ZBTB20, ZBTB38, ZC2HC1A, ZC3H13, ZC3H15, ZCCHC24, ZDBF2, ZDHHC21, ZDHHC23, ZDHHC6, ZDHHC9, ZEB1, ZEB2, ZFAND1, ZFHX4, ZFR2, ZFYVE16, ZFYVE27, ZFYVE28, ZFYVE9, ZKSCAN1, ZMAT4, ZNF106, ZNF148, ZNF248, ZNF273, ZNF292, ZNF33B, ZNF382, ZNF385B, ZNF385D, ZNF391, ZNF441, ZNF449, ZNF484, ZNF493, ZNF518B, ZNF519, ZNF536, ZNF540, ZNF641, ZNF711, ZNF780B, ZNF91, ZRANB2, ZYG11B, ZYX
